Paper: PMC7549352
Gene lists read by software from the paper's tables and supplementary files (Rummagene). Names were converted to human gene symbols, whatever the organism studied; row order is not kept.

Column: ncrna-06-00029.nxml--Function
Caption: miR223 and miR-1246. Their interacting partners and effects on breast cancer are summarized in **Table 1**  Binding partners of miRNAs in regulating oncogenesisTumor suppressive (inhibition)CHD1, GREB1 and KPNA2MetadherinMCL-1CCNE2ERBB2miR-193a/bPTP1BMORC4WT1RAB22AuPAmiR-216a/bPKCαPAK2SDCBPP2X7RHDAC8miR-223STIM1HAX-1STAT5AEGFOncogenic (promotion)
Genes (13): CCNE2 EGF ERBB2 HAX1 HDAC8 MORC4 PAK2 PTPN1 RAB22A SDCBP STAT5A STIM1 WT1
